Paper: PMC8580371
Gene lists read by software from the paper's tables and supplementary files (Rummagene). Names were converted to human gene symbols, whatever the organism studied; row order is not kept.

Column: Table_2.XLSX-Table_S2-Unnamed_1
Caption: network topological analysis, confirming a potential key role in cellular regulation (Figure 1E and **Supplementary Table 2**)  Hubs from protein-protein interaction (PPI) network reconstructed starting from transcripts either up- or down-regulated following TCR stimulation. Betweenness, Bridging and Centroid centralities were calculated and nodes with centrality values above the average calculated on whole network were considered Hubs. For each transcript, fold change (logFC) and number of targeting miRNAs are also reported  Click here for additional data file
Genes (24): ATF3, TRIM21, MYO1B, DUSP6, KPNB1, DNAJC2, RCN1, IL16, GNG4, CCND1, PSME1, TNF, AAK1, RPLP2, VEGFA, MYO1F, FLT1, TCP1, TPM2, DDX10, CHEK1, PNO1, LDLRAP1, ACKR3

Column: Table_1.XLSX-Table_S1-Unnamed_0
Caption: internal miRNA global mean (Figure 1A): their mean relative expression values are reported in **Supplementary Table 1**  List of transcripts (n = 360) found to be either significantly up- (UP) or down- (DOWN) regulated following TCR stimulation. For each transcript, average microarray expression level in stimulated and un-stimulated condition, fold change between the two conditions (logFC), total number and names of miRNAs targeting them are also reported. For miRNAs, the relative quantities of EV-expression level appear in the upper row  Click here for additional data file
Genes (331): CHEK1, CCL2, ZNF267, ECHDC3, PDE7A, RPLP2, SEMA4C, NUDT11, NME9, IFIT3, TWNK, CYTL1, RCAN2, P2RY14, CHRNA6, CD200, IL1B, GNG4, IRF4, OTUD4, TIPE2, NTRK2, SLC27A2, SLC29A1, GDPD3, TUBA1A, TUBB2A, LDAF1, VEGFA, NFKBIA, HSD17B11, TUBA1B, EPHA1, DUSP6, SCML4, KRT2, AHR, STAT1, IL2, SRSF7, SEC23B, ODC1, MT-ND3, HK2, CDC123, PACSIN2, SEH1L, LY9, ANKH, PLAT, NR4A1, BRD3, ATP8B2, HOMER1, NACC2, SPON1, GBP2, TMEM185B, CLN6, NLN, PLAGL2, STRAP, RRP12, FAS, G0S2, TAF4B, IDI2, UBD, AOAH, RGS16, SMAGP, SAMD3, PPIL1, RASGRP3, CTSF, HDGFL3, NFIL3, GPC2, EGR2, IARS1, PGAP1, FAM241A, CA6, SLC7A1, CDK6, VGLL4, TMEM45B, TRO, ZBTB32, AFAP1L2, SLC3A2, HPRT1, SIN3B, TFRC, DBP, PCYOX1, RBM3, FYB1, LRRC8B, DNAJB11, PRRG2, MINDY1, C2CD4B, PRTFDC1, ATF3, CLMB, NCS1, TPM2, KRT73, IGSF11, SNX10, CD38, BCL6, TIAM2, ANKZF1, SLC40A1, EPHA4, NBN, MTHFD1L, CD109, ZNF563, HMGCS1, ID2, EBI3, DACT3, DPH2, SLAMF8, UTRN, EVI5, RASGRP2, TMC6, FLT1, PIM3, NUP35, ATP8A2, BCL2L14, KYNU, FASTKD2, RIPK2, EGR1, DENND2D, CMSS1, PTPRK, SLC41A2, TCP1, FABP5, HLA-DRA, STX11, BEND3, CD69, MFGE8, KCNK5, TUBA1C, STXBP1, MYO1B, RGS1, GBP1, F5, RBM8A, BCAT1, CCND1, GADD45B, KIZ, MAMLD1, TRIB1, RCL1, RNASEL, NFKBIZ, IDO1, TIMM23, BEX3, SIT1, NFE2L3, ELFN2, MANBA, TMC8, CD52, URB2, NAA15, AK4, UXS1, PARP9, JAK2, EPPK1, SOCS1, LIG1, GHITM, TRIB2, DCAF4, TARS1, GIMAP1, ACKR3, CCL20, DEMA1, STK38, HSPH1, PSME1, FAM153A, MAP3K20, SECTM1, IL15RA, ARHGAP9, SLC35F2, ACOT7, DPEP2, SOWAHD, ADTRP, SNTB1, CYCS, VIPR1, ECRG4, TRMT6, SLC7A11, FUBP1, CMPK2, BCL2, KARS1, MRPL12, LIMS1, GNPNAT1, COXFA4L3, NDFIP2, EDARADD, CSF2, PNO1, UBE2Z, SRPRB, YPEL3, LRP8, TUBB4B, SLC4A7, SAMD4A, CLIC4, RTN4R, TCEAL9, RGS14, CHST12, SHMT2, ICAM1, GPT2, PFDN5, PRPSAP1, ATM, GEM, PTGER2, IL2RA, BNIP3L, CALHM2, HSPA9, MYO1F, CARD8, XBP1, NR4A3, MMP28, MME, AAK1, TNF, SIGIRR, RIOK1, TIMM17A, IFI30, GPA33, TMEM169, IL16, OCM2, FARSB, BOP1, SLC43A3, CCDC6, MAL, DNAJC2, GJB2, PHLDA1, ZC3H12A, PMAIP1, SQLE, PRRT2, MRPL1, HIVEP3, ENPP5, ZNF792, YBX3, IFNG, ADHFE1, CISH, LDLRAP1, DBN1, NLRC3, B4GALT2, SLC25A32, CXCL11, KRT72, CD27, TRIM21, MTHFD2, KPNB1, ZNRF3, PAK1IP1, TIMM50, SMS, LPL, C1QBP, UCHL1, GFI1, TRAF3, NAMPT, AQP3, RCN1, KLF10, PASK, FCMR, CYTH4, LAMP3, PUM3, SUSD3, CNPY4, CR1, CCDC28A, HERPUD1, ZBED8, DDX10, CR2, CXCL9, PACSIN1, DIMT1, NARS1, SLC16A10, XAF1, GBP5, YPEL1, SPPL2A
